Paper: PMC3479853
Gene lists read by software from the paper's tables and supplementary files (Rummagene). Names were converted to human gene symbols, whatever the organism studied; row order is not kept.

Column: ECAM2012-156563.nxml--Gene
Caption: on both the targets and the endogenous control (the probes used are shown in **Table 1**)  Probes used for genes expressionTLR1TLR2TLR4TLR6TNFαIL1βIL6MMP-3MMP-9MMP-13GAPDH
Genes (11): TNF, MMP9, TLR4, IL6, TLR6, IL1A, MMP13, GAPDH, TLR1, TLR2, MMP3
